Source: Rummagene, which extracts columns of genes from supplementary tables. Genes are given as human symbols even where the study used another organism, and not in the table's order.

Genes (22): OR10A6, OR10G3, OR10G4, OR1A1, OR1C1, OR2A25, OR2B11, OR2C1, OR2J2, OR2J3, OR2W1, OR4E2, OR51E1, OR51E2, OR51L1, OR5A1, OR5AN1, OR5P3, OR6P1, OR7C1, OR8D1, OR8K3
Column: mmc2.xlsx-Table_S4-Table_S4_2016_VCF_Shared_Variants_related_to_the_results
Caption: to the human reference (4Q3, 8B3), twenty contained variants already observed in 1000 Genomes (**Table S4**)  Table S4. 2016 VCF shared variants, related to the results

Genes (28): OR10A6, OR10G3, OR10G4, OR10G7, OR10J5, OR1A1, OR1C1, OR2A25, OR2B11, OR2C1, OR2J2, OR2J3, OR2W1, OR4E2, OR4Q3, OR51E1, OR51E2, OR51L1, OR5A1, OR5AN1, OR5K1, OR5P3, OR6P1, OR7C1, OR7D4, OR8B3, OR8D1, OR8K3
Column: mmc3.xlsx-Table_S8-Unnamed_1
Caption: Data are found at http://cdna.eva.mpg.de/ust-ishim/VCF and http://cdna.eva.mpg.de/neandertal/altai/AltaiNeandertal/. Most variants were shared with contemporary humans (**Table S8**)  Table S8. 2013 VCF variants, related to the methods

Paper: PMC9860384
